Gene lists read by software from the paper's tables and supplementary files (Rummagene). Names were converted to human gene symbols, whatever the organism studied; row order is not kept.

Genes (80): ADAMDEC1, AGTR1, AIMP1, AK5, AKAP7, AKR1C3, AKR1E2, AMPH, ANGPT1, ASIP, ASPA, ATP6V0D2, CA5A, CCL17, CCL7, CDC26, CDH7, CDKN1C, CEP70, CER1, CHL1, CRYM, CTTNBP2, CXCL14, FGB, FRA10AC1, GCG, GNB3, HINT1, HOXA10, HOXA9, HUS1, IDO1, IFT74, LARP7, LMO3, LUC7L3, LYZ, MAMDC2, MMP13, MNS1, MT-ND6, NPPA, NPVF, NTF4, NUCB2, NUDT8, P2RY13, PBLD, POLR3G, PPP1R17, PRLH, PTN, RAB39A, RABGGTB, RAD51C, RPS6KC1, RSPO3, RXFP3, S100Z, SLPI, SNCA, SNRPD1, SOCS1, TAC3, TCAP, TESC, TEX14, TIGD7, TLR8, TMEM190, TMEM37, TMSB15B, TNFAIP6, TRIM24, UPF3B, VNN1, ZNF300, ZNF660, ZP3
Column: srep39398-s9.xls-UpGene2GO-QueryID; srep39398-s9.xls-UpGene2GO-QuerySymbol; srep39398-s9.xls-UpGO2Gene-QueryID; srep39398-s9.xls-UpGO2Gene-Symbol
Caption: Supplementary Table S9

Genes (101): ADAMDEC1, AGTR1, AIMP1, AK5, AKAP7, AKR1C1, AKR1E2, AMPH, ANGPT1, ART5, ASIP, ASPA, ATP5MF, ATP6V0D2, CA5A, CCL17, CCL3L3, CDC26, CDH7, CDKN1C, CEP70, CER1, CHL1, CHRNA7, CISD1, CRYM, CTTNBP2, CXCL14, CXCL2, DBI, FAU, FGB, FRA10AC1, GCG, GIMAP7, GLUD1, GNB3, GZMB, H2BC1, HINT1, HOXA10, HOXA9, HUS1, IDO1, IFI16, IFT74, LARP7, LMO3, LUC7L3, LYZ, MAMDC2, MMP13, MNS1, MT-ND6, NASP, NPPA, NPVF, NTF4, NUCB2, NUDT8, P2RY13, PAGE4, PBLD, PENK, POLR3G, PPP1R17, PTN, RAB39A, RABGGTB, RAD51C, RAN, RIDA, RPL6, RPS15A, RPS3A, RPS6KC1, RSPO3, RXFP3, S100Z, SLC7A5, SLPI, SNCA, SNRPD1, SOCS1, TAC3, TARDBP, TCAP, TESC, TEX14, TIGD7, TLR8, TMEM190, TMEM37, TMSB15A, TNFAIP6, TRIM24, UPF3B, VNN1, ZNF300, ZNF660, ZP3
Column: srep39398-s9.xls-UpGene2GO-SubjectSymbol
Caption: Supplementary Table S9

Paper: PMC5159859 (part 4 of 4)
